Paper: PMC13520124
Gene lists read by software from the paper's tables and supplementary files (Rummagene). Names were converted to human gene symbols, whatever the organism studied; row order is not kept.

Column: TPG2-19-e70242-s002.xlsx-S15-Unnamed_8
Genes (18): AGA, CAT, DOCK11, FBN2, FLVCR2, GAA, GCA, GCG, GGCT, GLYAT, MPG, PCYT1A, SERPINA1, SFXN1, TAT, TGM2, TSHZ1, UGT8
